Paper: PMC4136464
Gene lists read by software from the paper's tables and supplementary files (Rummagene). Names were converted to human gene symbols, whatever the organism studied; row order is not kept.

Column: v1.xml-Table_2-Gene1
Genes (20): LPAR3, PAGE4, MYBPC1, PASK, TPD52L2, PTEN, JUN, HLF, SNTB2, GDF15, PTN, F5, EFS, TMEM71, SMAD2, SLC45A3, COL1A1, PXN, CEACAM1, TCF7L2

Column: v1.xml-Table_2-Gene2
Genes (19): IMMT, TK1, DVL3, BRCA1, TPX2, BLM, CDKN1B, SQLE, ANXA2, TMEM65, TBC1D31, BIRC5, ENY2, NOTCH2, ESR2, TAF2, LGR4, MKI67, ST3GAL1

Column: v1.xml-Table_3-Gene1
Genes (18): CEACAM1, EFS, TCF7L2, PTN, F5, TPD52L2, HLF, TMEM71, COL1A1, PXN, GDF15, JUN, PAGE4, PASK, PTEN, SNTB2, LPAR3, SLC45A3

Column: v1.xml-Table_3-Gene2
Genes (17): TK1, MKI67, ENY2, LGR4, ANXA2, BIRC5, BLM, TBC1D31, DVL3, TAF2, CDKN1B, IMMT, BRCA1, ESR2, SQLE, ST3GAL1, TPX2
